Gene lists read by software from the paper's tables and supplementary files (Rummagene). Names were converted to human gene symbols, whatever the organism studied; row order is not kept.

Genes (11): FLG, LRRK2, TYK2, CARD9, RIPK2, RAB32, BCL10, SLC29A3, IL12B, NOD2, IL23R
Column: v1.xml-Table_1-Genes

Paper: PMC13681497
